Paper: PMC5632562
Gene lists read by software from the paper's tables and supplementary files (Rummagene). Names were converted to human gene symbols, whatever the organism studied; row order is not kept.

Column: NIHMS74126-supplement-Suppl_Figures.pdf-10-ILV5
Caption: fragment ends were sequenced and mapped to the budding yeast genome (Figures 1 and **S1**)
Genes (7): EFNB1, LGALS1, NAP1L3, NR4A1, RPS3, RPS5, STIP1
